Gene lists read by software from the paper's tables and supplementary files (Rummagene). Names were converted to human gene symbols, whatever the organism studied; row order is not kept.

Genes (276): AKT1 ALOX12 AMPH APBA1 APOE ARFGEF2 ARHGDIG ARID1A ARID5B ARPP19 ASAH2 ASNS ASPA ATG4C ATG7 ATP6AP2 ATXN1 AXIN1 AZU1 B3GALT2 BAK1 BARD1 BATF3 BAX BCL10 BCL2 BCL6 BCLAF1 BICD1 BLNK BMI1 BRCA1 BRD8 BTG1 BUD31 C5 C5AR1 CALCA CALM3 CAND1 CASP3 CASP9 CASR CAVIN1 CCL15 CCL18 CCL22 CCL24 CCL3 CCM2 CCND1 CCND2 CCR3 CCR4 CCR5 CD209 CD24 CD276 CD28 CD3G CD40LG CD81 CD9 CDC23 CDC45 CDK7 CDKN1B CDKN1C CDKN2A CDKN2B CDY1 CEBPD CELF1 CEP290 CFD CFLAR CHAF1B CHD3 CHM CHMP1A CHRNA1 CHST7 CLASP1 CLCF1 CLCNKB CLDN23 CLN6 COL4A3 COLEC12 CREBZF CRHBP CRHR2 CRYAB CRYZ CSGALNACT1 CTCF CX3CR1 CXCR6 CYP4F8 DDB2 DERL2 DGKD DNAJB2 DNALI1 DNM1 DRD4 E2F6 EBI3 EIF1 EIF3C EIF3E ELANE ENO1 ENOX2 EPGN ERCC3 EREG ERGIC1 ESPL1 ESRRG EXOSC2 EXT2 F2R FGD1 FGD5 FLNA FOXD3 FOXF2 FOXP3 FXN FZR1 G3BP1 G6PD GAL3ST1 GCLC GEMIN4 GFI1 GHRH GLI3 GLIS1 GLIS3 GNAI2 GNG3 GPX1 GRB10 GSTP1 GSTZ1 H1-6 HACD3 HAO1 HCN2 HGS HMGB1 HSBP1 HSD3B1 HUS1 IFNAR1 IL17A IL3 IL4 ING4 INHA INHBA INS ITGB2 KCNAB3 KCNH3 KCNJ15 KCNK4 KIF25 KIF2C KRT16 KRT17 LAMA2 LAMTOR5 LAX1 LCK LGALS9 LIG1 LY96 LYN MADD MAP1S MAP3K20 MAP3K7 MAP4K5 MAPRE1 MBL2 MCM7 MDFI MFN2 MNAT1 MON2 MTIF2 NAA15 NAE1 NAP1L4 NCKIPSD NDFIP1 NDFIP2 NEDD8 NFX1 NMUR1 NPM1 NPR1 NRP1 NSMAF NTNG1 PCBP4 PDSS1 PEX3 PFDN4 PFKFB1 PGD PIGO PIGZ PKMYT1 PLAT PLCB2 PLN PML POLA1 POLH PPARGC1A PPT1 PROC PRPF8 PTCH1 PTEN PTPN21 PTPN4 RAD51 RETSAT RHOB RNGTT ROBO4 S100B SAG SART1 SET SFRP4 SGK2 SH2D3C SHC1 SHH SHROOM4 SLC7A8 SLC7A9 SMAD3 SMAD4 SMURF2 SOCS1 SOCS5 SPACA3 SPHK1 SSTR2 STK36 STUB1 STX16 TAS2R14 TGFB1 THBD THY1 TIMM44 TMPRSS6 TNF TNFRSF8 TNK2 TSPYL2 UBE2D2 UBE2N UBQLN3 UCN2 UHRF2 WWP2 ZWINT
Column: pone.0123047.s004.xlsx-Table_S3_C5_BP_trt_5_-_trt_0-Unnamed_50
Caption: Romer Biological Process gene set analysis comparing 5 mg/kg morphine (trt5) to control (trt0).(XLSX)  Click here for additional data file

Genes (269): ALB ALOX12B ANGPTL3 ANOS1 APBA2 ARFIP2 ARHGEF11 ARHGEF2 ARNT2 ASNS ASRGL1 ATF4 ATG4D ATP6V0A4 ATP6V1B1 ATRX AURKAIP1 AZU1 B3GALT4 B3GNT5 BACE2 BARD1 BBC3 BCL10 BCL2 BCL2A1 BCLAF1 BECN1 BLZF1 BMP1 BMP2 BRD7 BRIP1 BTG2 C5AR1 CACNA1A CALY CARD14 CASP10 CAV1 CBX4 CCDC88A CCL16 CCL19 CCL23 CCL25 CCL5 CCND2 CCND3 CCR4 CCR5 CCR6 CD28 CD2AP CD3G CD40LG CD74 CDC42BPA CDC42EP2 CDC6 CDK5 CDKN1C CDKN2A CDKN2C CDY2B CEBPG CECR2 CEP57 CFHR1 CHAF1A CHD4 CHRNA10 CHST11 CHST8 CIAO1 CIDEA CLASP2 CLDN14 CLDN16 CLDN3 COLQ COPB1 CRHR1 CRKL CSNK1D CTBP1 CUX1 CXCL1 CXCR2 CYB5R4 CYP17A1 CYP7B1 DAD1 DARS1 DFFA DHPS DLG4 DNAJB4 DNM1L DTNA EGFR EID1 EIF1B EIF3D EIF3F ENPP1 ENPP7 EPHB4 ERCC4 EREG ERGIC2 EVPL EXOSC3 EXTL1 EXTL2 FAF1 FGD2 FGD6 FGF5 FOXD3 FOXH1 FOXN3 FST GAA GABARAP GALK1 GALNT1 GCLM GEMIN5 GFI1B GHRHR GJA1 GLIS3 GML GNAI3 GNB1 GPS1 GRB2 GRK1 GSK3B GTF2H1 HAO2 HCN4 HDC HESX1 HEXIM1 HMGCR HNRNPD HSD3B7 HUWE1 IFNAR2 IGHMBP2 IL31RA IL5 ILF3 INHA INHBA IP6K2 IRF4 JAG2 KCNB2 KCNH4 KCNJ2 KCNK5 KEL KIF2C KNTC1 KRT17 KRT2 LARGE1 LCK LIG3 LITAF LYST MAFB MALT1 MAPT MBIP MBL2 MBTPS2 MC4R MCL1 MFN2 MRAS MTIF3 MYO6 NAA16 NAP1L1 NAPA NASP NDFIP2 NDUFS4 NEK6 NF1 NKX2-5 NMUR2 NPLOC4 NRP2 NTNG2 PABPC4 PCYT1B PDSS2 PEX14 PEX6 PGLS PIGK PIGS PIK3C2A PLAGL1 PLCE1 PLG PLPP1 PMM2 PNKP PPP1R9B PPT1 PRKCG PRKRA PROS1 PRPF18 PTBP1 PTEN PTPN22 PTPN5 RAD9A RND1 RNH1 RNMT RSF1 RUNX1 SCARA3 SCG5 SCIN SCO2 SEMA3B SERINC1 SFTPD SH2D3A SIAH1 SIRT1 SIX3 SLC7A9 SLIT2 SOD1 SPHK1 SPINK5 SQSTM1 STX18 SUMO1 TAOK2 TAS2R16 TFF2 TGFB1 TIMM50 TIMP1 TIPIN TMPRSS6 TNFSF13 TNFSF14 TNFSF15 TSC1 UBB UBE2D3 UBE2N UCHL1 UMPS VHL VWF YBX3
Column: pone.0123047.s004.xlsx-Table_S3_C5_BP_trt_5_-_trt_0-Unnamed_51
Caption: Romer Biological Process gene set analysis comparing 5 mg/kg morphine (trt5) to control (trt0).(XLSX)  Click here for additional data file

Genes (275): ALOX15B AMPH ANKRD27 APLP1 ARHGAP1 ARID4A ASGR2 ATF4 ATF6 ATF7IP ATG9A ATP6V1B1 ATP7A AURKA AZU1 B3GALNT1 B3GALT5 B4GALNT1 BAD BARD1 BCAR1 BCL2 BCL2A1 BCL2L1 BCL2L10 BCL3 BECN1 BFAR BMAL1 BMP10 BMP2 BMP6 BRD8 BTG3 BUD31 CACNA1C CALCA CALR CAP1 CARM1 CASP3 CCKAR CCKBR CCL17 CCL2 CCL24 CCL26 CCL7 CCND3 CCNE2 CCR5 CCR6 CCR7 CCR8 CD33 CD3G CD74 CD81 CDC37 CDC42BPB CDC42EP5 CDC7 CDH13 CDK5R1 CDKN2A CDKN2B CDKN2D CDO1 CDYL CEBPZ CECR2 CEL CHAF1B CHMP1A CHRNA4 CHST12 CHST9 CIDEA CIRSR CITED2 CLDN4 CLN6 CNN2 COG2 COPB2 COX10 CRIPTO CSGALNACT1 CSH2 CSNK1E CTBP2 CTCF CXCL10 CXCR4 CYP1B1 DAXX DAZ2 DCT DDAH2 DEGS1 DFFB DNAJA2 DNAJB5 DOCK1 DRD1 DYNLL1 EGLN2 EID2 EIF2A EIF2B2 EIF3E EIF3G ELF1 EPC1 EPM2A ERAP1 ERCC5 ERGIC3 ETF1 EXOSC7 EYA2 FBN1 FBP1 FGD4 FGFR3 FLNA FOXE1 FOXL2 FOXO1 FOXP3 FYN GABBR2 GALNT2 GALT GAPDHS GCSH GEMIN6 GIPR GNAS GOLT1B GPS2 GRAP GRB7 GRM6 GSPT1 GTF2H1 HEXIM2 HFE HGD HIF1A HOMER3 HOXA10 HPCAL4 HPGD HSPA1B HSPA2 IDI1 IFNGR1 IL4 IL6 ING4 INHBA INO80 INS IRAG2 KAT5 KCNC1 KCNIP2 KCNJ3 KCNK6 KLK8 KNTC1 KRT2 KRT31 LARGE1 LAT LST1 LTB LTBR MAD2L1 MAL MAP2K3 MAPK12 MARK4 MDFI MDGA1 MIA3 MICA MIPEP MOAP1 MYO9B NAA50 NAPG NASP NCOA6 NEK6 NF2 NFKBIE NOD1 NPC1 NPM1 NPM2 NR0B2 NRTN OPHN1 PABPC4 PCYT2 PEX7 PF4 PGD PIGT PIN4 PLCB2 PLCH1 PNKP POLD1 PPARGC1A PPM1G PPT1 PRDX3 PRKD3 PROC PRPF31 PTGDS PTPN3 PTPN6 PTPRC RAB26 REV3L RNPS1 ROBO1 ROBO4 SCAF11 SCG2 SDHA SEMA4F SERINC2 SERPINB13 SERPINE1 SERTAD1 SET SGMS1 SH2D3C SHH SIGIRR SIRT2 SLIT1 SMAD1 SMG1 SOD2 SPRR2A STAB1 STUB1 STX7 TAOK3 TAS2R43 TFF3 TGFB1 TGFB2 TGFBR1 THY1 TMSB4Y TNF TNPO1 TOMM22 TRIAP1 TSN UBE2D1 UBE2E1 UBE2V1 UHRF2 UNC5C VWF WAS WWP1
Column: pone.0123047.s004.xlsx-Table_S3_C5_BP_trt_5_-_trt_0-Unnamed_52
Caption: Romer Biological Process gene set analysis comparing 5 mg/kg morphine (trt5) to control (trt0).(XLSX)  Click here for additional data file

Genes (268): ANG ANP32A APOA5 ARHGAP27 ARID5A ARPP19 ATF6 ATG9B ATM ATP7B ATP8A2 ATXN3 AURKC AVPR1A B3GALT2 B3GNT5 B4GALT4 BAAT BACE2 BAG1 BCL10 BCL2L1 BCL2L10 BCL3 BCL6 BFAR BID BMP2 BMP6 BMP7 BRIP1 BTG4 CALCA CALCR CAP2 CARM1 CASP4 CBL CCKBR CCL18 CCL20 CCL26 CCL27 CCND1 CCNG1 CCNT1 CCR1 CCR6 CCR7 CCR8 CCR9 CD27 CD3E CD81 CD9 CDC37 CDC42BPG CDH1 CDH13 CDK1 CDK10 CDK6 CDK7 CDKN2B CDKN2C CDKN3 CEBPB CEBPG CEL CENPI CHD1 CHIT1 CHRNA5 CHST13 CIAO1 CITED1 CLCF1 CLDN14 CLDN5 CLN6 CNTROB COG2 COG3 COPE CORIN COX11 CUL1 CUX1 CXCL11 CXCL12 CXXC5 DARS1 DDAH1 DDB1 DEDD DEK DHCR24 DKC1 DNAJC4 DRD2 EBI3 ECH1 EEA1 EIF1 EIF2AK1 EIF2AK3 EIF2B4 EIF3F EIF3H ELF2 ERCC1 ERCC6 EREG ERP44 FABP5 FBL FBP2 FDXR FGD5 FGFR1 FGFR4 FOXF1 FOXO3 FOXP3 FST FYB1 GABRB2 GALNT6 GAPDHS GBA2 GEMIN7 GGT1 GHRL GLP1R GNA15 GPHRA GPR3 GRAP2 GRM4 GSDME GTF2H2 HIF1A HIPK3 HMGA1 HPD HPS4 HSF2BP HVCN1 IFNGR2 IGF1R IL1RAPL2 IL5 IL9 IMPA1 INHBA INS IRF2 JAG2 JMY KAT2A KCNC3 KCNJ1 KCNJ4 KCNK7 KIF11 KRT31 KRT32 LAMB1 LAT2 LDLR LIG1 LTA4H LYN MAD2L1 MAD2L2 MALT1 MAP3K10 MAP4K1 MBNL1 MDFIC MDGA2 MICB MID1 MTCH1 MTOR MXI1 NBN NCK1 NF1 NF2 NFKBIL1 NLGN1 NLRP12 NOD2 NPAS2 NPC1L1 NR6A1 NRXN1 NSD1 OTX2 PAIP1 PEMT PGLS PIGU PLAT PLPP1 PMAIP1 PPAT PPIA PPIH PPM1D PPP1R15A PRKCQ PRKN PROS1 PRSS2 PTBP1 PTPN4 PTPN7 PTPRC RAC1 RFC1 ROBO2 RP9 RSAD2 RUNX1 S1PR4 SDHC SERINC5 SERPINF1 SF1 SGMS2 SHH SIK1 SIRT4 SLC25A10 SLIT2 SMAD2 SMARCA1 SMARCA5 SOCS1 SPRR2B SRXN1 STK4 SYVN1 TAOK2 TFPI TGFA TGFB2 TGFBR3 THY1 TIMELESS TMED10 TNF TNFSF14 TNIK TOMM34 TONSL TRAT1 TRPC3 TTK UBE2G1 UBE2N UBE2V2 USP33 VIPR1 WAS ZAP70
Column: pone.0123047.s004.xlsx-Table_S3_C5_BP_trt_5_-_trt_0-Unnamed_53
Caption: Romer Biological Process gene set analysis comparing 5 mg/kg morphine (trt5) to control (trt0).(XLSX)  Click here for additional data file

Genes (265): ANGPTL3 AP1G1 APOE ARHGAP29 ARID5B ASNS ATF7IP ATOX1 ATP2C1 ATP8B1 ATXN7 AURKA AVPR1B B3GALNT1 B3GALT4 B4GALT7 BAAT BAG4 BARD1 BBOX1 BCL2 BCL2L10 BCL2L11 BCL3 BCL6 BCLAF1 BID BIK BIRC5 BMP4 BNIP3 BPTF BUB1 BUD31 CALCA CALCB CAMKK2 CASP6 CASR CBFB CBLC CCL1 CCL19 CCL20 CCL21 CCL3 CCL4 CCND2 CCNG2 CCR2 CCR7 CCR8 CCR9 CD24 CD28 CD36 CD47 CDC37 CDC42 CDH1 CDK1 CDK11A CDK13 CDKN2C CDKN2D CEBPG CELF3 CENPE CEP57 CES2 CFHR1 CHD2 CHEK1 CHRNA6 CHST11 CHST15 CIDEA CIRSR CITED2 CLDN6 CLN6 CNOT7 COG7 COPG2 COX10 COX15 CPA1 CUL2 CXCL12 CXCR4 CXXC5 DAPK1 DAXX DCT DDAH2 DDB2 DDI2 DERL1 DMAP1 DMBX1 DRD5 DUOX2 ECHS1 EDN1 EGFR EIF1B EIF2AK3 EIF2B5 EIF3G EIF3I ELF4 EPRS1 ERC1 ERCC4 ERCC8 ETV7 EXOC5 FECH FGD6 FGF7 FGFR3 FH FIBP FOXF2 FOXJ1 FOXP3 FURIN GABARAP GABRR1 GALNT7 GATAD2A GBA3 GCK GEMIN2 GEMIN8 GGT5 GHSR GLP2R GNAQ GRB2 GRK5 GRM4 HIPK2 HMGA1 HNF1A HSPA2 HVCN1 ICMT IDO1 IFI6 IFNK IGF2 IL6 IRF4 IRF7 ISG20 JARID2 KAT2B KAT5 KATNA1 KCNA1 KCNC4 KCNJ10 KCNJ5 KCNMB1 KIF15 KRT2 KRT32 KRT34 LAMC1 LARGE1 LAX1 LIG3 LIPA MAD2L2 MAFB MAP3K11 MAP3K3 MAP3K7 MAP4K2 MCAT MEF2A MID1IP1 MNDA NAGPA NBN NCK2 NDUFA13 NF1 NF2 NLRP12 NMUR1 NOD1 NOTCH2 NR0B1 NRIP1 NRXN3 NUP62 P4HB PAIP2 PARD3 PBRM1 PCNP PGS1 PIGV PLG PPIH PPOX PPP1R10 PPP1R9B PRKD3 PRMT8 PRPS1 PSEN1 PTCH1 PTPA PTPN5 PTPN9 RELA RFC3 RNGTT RTN4 RTN4RL1 SCAF11 SCG2 SF3A1 SHH SIAH1 SIRT5 SLC25A12 SMAD5 SMG1 SNAPC5 SOCS5 SPACA3 SPON2 ST6GALNAC6 ST8SIA2 STK25 TACR1 TAF1 TAOK3 TBR1 TGFBRAP1 THBD THY1 TIMP1 TLR6 TLR8 TMX1 TNPO1 TP53 TPD52L1 TPR TRPC3 TSC1 TSG101 TSSK4 UBE2G2 UBE2V2 UBE4B USP7 WHRN WRNIP1 XPC
Column: pone.0123047.s004.xlsx-Table_S3_C5_BP_trt_5_-_trt_0-Unnamed_54
Caption: Romer Biological Process gene set analysis comparing 5 mg/kg morphine (trt5) to control (trt0).(XLSX)  Click here for additional data file

Genes (259): ADGRB1 ANKRD27 ANXA1 AP1M2 AQP4 ARHGAP4 ASNS ATF4 ATG7 ATP5IF1 ATR ATXN7 AVPR1A AVPR2 B3GALT2 B3GALT5 BACE2 BCAT1 BCL10 BCL2A1 BCL2L11 BCL2L2 BCL6 BCO2 BCOR BET1 BIK BIRC3 BMPR1B BNIP3L BRCA1 BUB1B BUD31 CALR CAND1 CASP8AP2 CBY1 CCDC88A CCL11 CCL2 CCL21 CCL22 CCL3L3 CCL5 CCND3 CCNK CCR3 CCR8 CCR9 CD164 CD40 CD40LG CD80 CD81 CDC42BPB CDH1 CDK11B CDK2 CDKN2D CDKN3 CELSR1 CENPF CEP290 CFL1 CHD3 CHIT1 CHRM1 CHRNA7 CHST12 CHST3 CITED1 CITED2 CLDN7 CLEC4M CLOCK COG2 COLQ COPA COPZ1 COX11 COX18 CPA3 CRK CUL4A CXCL13 DAPK2 DDAH1 DDIT3 DDO DEDD DEFB103A DHRS3 DMC1 DMPK DMRT1 DNAJC1 ECI2 ECPAS EDN2 EGFR EIF2A EIF2AK3 EIF2AK4 EIF3H EIF3J ELK1 ELMO1 EREG EXO1 FABP1 FAF1 FCMR FLNA FLOT2 FLT3 FOXH1 FOXP3 FPGT FRZB FSHB FXN GABRR2 GATA4 GCLC GCNT1 GEMIN4 GFPT1 GFUS GGA1 GHRL GLDC GLMN GNAI2 GNPDA1 GPX1 GRM2 GRSF1 GTPBP2 HCLS1 HNF1A HNF1B IFNW1 IFT81 IKBIP IL9 INSR IPO5 IRF8 ITLN1 JRKL KARS1 KAT6A KCNA10 KCND3 KCNJ11 KCNJ6 KCNMB2 KHDRBS1 KIF22 KRT34 KRT5 L3MBTL4 LATS1 LCAT LCK LIG4 LIPC MAL MAP3K13 MAP3K20 MAP3K7 MAST2 MDGA1 MEF2B MIF MLF1 MPHOSPH6 NCAPH NCF1 NCK1 NCKIPSD NCR1 NDUFS3 NF2 NFAM1 NLRC4 NLRP3 NMUR2 NOD2 NOL8 NR0B2 NSD1 NTNG1 NUFIP1 PAIP2B PAK1 PARD6B PARK7 PDF PFKFB1 PHB1 PI4K2A PIGY PLEKHG5 PPP2R3B PPT1 PROC PTAFR PTH PTPN6 PTPRB PTTG1IP PYCARD QSOX1 RAD17 RALBP1 RB1 REV1 RFC4 RNMT RTN4RL1 RTN4RL2 SERPINF1 SF1 SF3A2 SLA2 SLC25A13 SLIT1 SLIT2 SMARCC1 SOD1 SPI1 SPRR2D ST8SIA1 TAF2 TAOK3 TARBP2 THY1 TMPRSS6 TMSB4Y TNFSF12 TNFSF13 TNIK TONSL TPD52L1 TRIP6 TRNT1 TSPYL2 TXNRD2 UBB UBE2H UBE2N UBE3A UGT2A1 UNC119 USE1 VCPIP1 VWC2 XRCC3
Column: pone.0123047.s004.xlsx-Table_S3_C5_BP_trt_5_-_trt_0-Unnamed_55
Caption: Romer Biological Process gene set analysis comparing 5 mg/kg morphine (trt5) to control (trt0).(XLSX)  Click here for additional data file

Genes (267): ANP32A AOAH AP1S1 ARHGAP5 ARNT2 ATF6 ATF7IP ATP2C1 ATR ATRIP AVPR1B AVPR2 AZU1 B3GALT4 B3GALT6 BAIAP2 BAK1 BCKDHA BCL10 BCL2L1 BCL2L2 BCL3 BCLAF1 BDH2 BET1 BET1L BIRC3 BIRC5 BLZF1 BMX BOLL BRD7 BUB3 CALCA CAMK2A CAP1 CARTPT CCDC88C CCKAR CCL13 CCL20 CCL22 CCL23 CCL4 CCNH CCNT1 CCR1 CCR4 CCR9 CCRL2 CD1D CD2 CD24 CD40LG CD74 CD81 CD86 CDC42EP1 CDK12 CDK5R1 CDKN3 CENPE CEP290 CEP57 CETN1 CFL1 CFLAR CHD4 CHEK1 CHRNA7 CHRNB1 CHST13 CHST2 CHST6 CIDEA CITED2 CLCF1 CLDN8 CNBP COG2 COPB1 CORO1C COX15 CPA2 CPB2 CREB5 CREBBP CRTAM CSGALNACT1 CUL5 CXCL1 CXCL14 DAPK3 DDAH2 DEFB118 DHPS DIAPH1 DMBX1 DMRT2 DNASE2 DNMT1 DTX1 DYRK2 EDNRA EGR4 EIF2AK1 EIF2B2 EIF3I EIF4A2 ELL3 EPN1 ERN1 ERN2 FAAH FANCA FAS FGD1 FLNB FLT4 FOXN1 FOXO1 FSHR G6PD GAA GABARAP GAD1 GBF1 GCNT3 GDF10 GEMIN5 GFI1B GFPT2 GHSR GLI1 GLI3 GLRA1 GLS2 GNAI3 GNS GRM3 HIPK2 HNF1B HNF4A HNRNPA0 IGF1 IL10 IL12A INSL3 IRF4 IRS1 JAZF1 KAT6B KATNB1 KCNA2 KCNE1 KCNJ12 KCNK1 KCNMB3 KDELR1 KIF25 KMT2A KPNA2 KRT5 KRT83 LAMTOR5 LAT LATS1 LATS2 LAX1 LHX6 LPCAT1 LRP2 LST1 MAP3K2 MAP3K20 MAP4K1 MARS2 MAVS MDM2 MEF2C MIA3 MLH1 MLYCD MPHOSPH9 NCF2 NCK2 NDC80 NF1 NFAM1 NHEJ1 NLGN1 NLRC4 NOD2 NOL8 NOP58 NR1H4 NRBP1 NT5M NTNG2 NUP62 ORC2 PAX2 PDCD4 PDIA2 PFKL PI4KA PIGZ PLAGL1 PLCE1 PLK2 PPARGC1A PRMT5 PROS1 PRPF31 PTHLH PTPN7 PTPRC PYDC1 RANBP2 RASSF1 RERG RGN RHO RP2 RPA1 RTN4RL2 S1PR4 SCAF11 SDHA SERPINE1 SF3A1 SF3A3 SFTPD SHH SLIT2 SMAD2 SMARCC2 SOCS1 SPINK5 SPR SPRR2E ST8SIA3 TAF5 TBXT TLR7 TNK1 TNNI3 TPD52L1 TPR TRAF2 TRAT1 TRPS1 TSPO UAP1 UBB UBE2A UBE2I UBE2V1 UNC119 UNC5C VHL VWF XRCC5 YKT6 ZFYVE9 ZNF675 ZW10
Column: pone.0123047.s004.xlsx-Table_S3_C5_BP_trt_5_-_trt_0-Unnamed_56
Caption: Romer Biological Process gene set analysis comparing 5 mg/kg morphine (trt5) to control (trt0).(XLSX)  Click here for additional data file

Genes (258): AP1G1 AP2S1 APOA1 ARHGDIA ARSL ATF7IP ATP8A2 ATRX ATXN1 AURKAIP1 AVPR2 B3GALT5 B3GAT2 BAG1 BAIAP3 BAK1 BAX BCKDHB BCL2L10 BCL3 BCL6 BCOR BCR BET1L BIRC5 BIRC6 BMP2 BMP6 BNC1 BPTF BRD8 C5 CALR CAMKK2 CAP2 CASR CCKBR CCL11 CCL14 CCL21 CCL23 CCL24 CCL5 CCNK CCNT2 CCR2 CCR5 CD22 CD24 CD27 CD4 CD52 CD59 CDC123 CDC42BPA CDC42EP2 CDH13 CDK16 CDK5R2 CENPE CENPF CEP57 CFLAR CHEK1 CHERP CHRNB3 CHST15 CHST7 CIAO1 CIAPIN1 CIDEA CKS1B CLDN9 CLEC4M CLN6 CLOCK COG3 COLQ COPB2 COX18 CPLX1 CPT1A CPZ CRABP2 CREBBP CRIPTO CRNKL1 CRP CSGALNACT2 CTSA CXCL1 CXCL12 CXCL2 DAXX DDO DEFB127 DIO1 DNAJC1 DNAJC19 DNMT1 DR1 ECM1 EDNRB EEF1E1 EIF2AK3 EIF2B5 EIF3J EIF4B ELANE ELP2 ERP44 FADS1 FANCC FCGR1A FGF10 FMOD FOSB FOXO1 FOXO3 FSCN1 FST GAA GABBR2 GAD2 GBE1 GCNT4 GDF11 GDF9 GEMIN6 GLI2 GLMN GLUD1 GMDS GNAS GP1BA GRM4 GSK3B GSPT1 HIP1 HMOX1 HNF4A HNRNPAB HNRNPC IL12A IL12B ITLN1 JAG2 KAT8 KCNA3 KCNE2 KCNJ15 KCNK17 KCNMB4 KDELR2 KDM5B KDR KIF2C KRIT1 KRT6A KRT7 KRT85 LAT2 LATS1 LATS2 LAX1 LTA4H LTB MADD MAGT1 MAL MAP3K20 MAP3K4 MAP4K2 MAT1A MDM4 MEF2D MIB2 MMP9 MMS19 MSMO1 MYH9 NBN NCK1 NCR1 NEBL NEK2 NFKBIE NLRC3 NLRP12 NOP58 NPM1 NPTN NR1I2 NUP98 OPHN1 OPTN OTUD7B PAWR PCSK9 PFKM PI4KB PIK3C2A PIK3CB PLD1 PMAIP1 PPARGC1B PPM1A PRMT7 PROK2 PTPN9 PTPRC PTPRD RELA RERE REXO2 RP1 RPA2 RPRM RPS14 RUVBL2 S100B S1PR4 SDHB SERPINE1 SERTAD2 SF1 SF3A2 SF3B3 SLN SMARCD1 SPHK1 SPINK5 SPON2 SPRR2F SPRR3 ST8SIA5 SURF1 TACR1 TAF8 TBP TBX1 TLR8 TRAF6 TRIP6 TSC1 TTN TYMP UBE2B UBE2K UGDH UNC5C UTP3 VEGFA WAS WWP1 ZFYVE9 ZW10 ZWINT
Column: pone.0123047.s004.xlsx-Table_S3_C5_BP_trt_5_-_trt_0-Unnamed_57
Caption: Romer Biological Process gene set analysis comparing 5 mg/kg morphine (trt5) to control (trt0).(XLSX)  Click here for additional data file

Genes (244): AGO1 AP1M2 AP3B1 APOA4 ARHGDIB ARTN ATG7 ATP8B1 ATXN3 AVEN AZU1 B3GNT5 BAIAP2 BAIAP3 BARD1 BBC3 BCKDK BCL2L11 BCL6 BCLAF1 BEST1 BIRC5 BIRC6 BLZF1 BMP4 BMP6 BNIP1 BNIP3 BOC BRCA1 BRF1 C5AR1 CADM1 CAMK2A CARD10 CARD11 CAV1 CCL15 CCL17 CCL2 CCL22 CCL24 CCL25 CCNT1 CCP110 CCR1 CCR4 CCR6 CD274 CD38 CD52 CD55 CD81 CDC25B CDC42BPB CDC42EP4 CDK1 CDK17 CDK5RAP1 CENPF CEP250 CHFR CHRM1 CHRNB4 CHST3 CHST8 CIAPIN1 CIDEA CITED1 CKLF CKS2 CLGN CLOCK CNBP CNTN4 COG2 COG7 COPE CPA2 CPLX2 CPT1B CREB5 CREBBP CRTC1 CTRC CX3CL1 CXCL5 CYTH2 DAG1 DBNL DERL1 DHDH DHPS DIO2 DNALI1 DNMT1 DNMT3A DRAP1 ECT2 EFEMP1 EGFR EIF2AK4 EIF2B1 EIF4A2 EIF4G2 ELP3 EPGN FADS2 FANCG FAS FCN1 FGF16 FGR FNTA FOXD3 FOXP3 FSCN2 GABRB2 GAD1 GALR2 GCGR GCLC GDF11 GEMIN7 GGN GHR GLIS1 GLUD2 GOSR1 GPR3 GRIK1 GRM7 GUSB GYPC HDLBP HNRNPAB HNRNPD HOMER3 HTR2B IFI6 IFNLR1 IL4 IVL KATNB1 KCNA4 KCNF1 KCNJ2 KCNK3 KCNN1 KDM4A KHDRBS3 KIF13B KLF10 KNTC1 KRT6B KRT9 LAT LATS1 LATS2 LAX1 LCP2 LTB4R2 LYN MAN1A2 MAP1S MAP2K4 MAP2K6 MAP3K5 MAT2B MCAT MGAM MIER1 MLF1 MNAT1 MRTFB MYH9 NCAPH NCK2 NCR2 NEFL NEK6 NEXN NFKBIL1 NLRP2 NOTCH2 NR5A1 NRCAM NUDT4 ORC1 OTX2 OXSM PGD PHF21A PICK1 PIGA PIK3R1 PKDREJ PKN1 PLEKHG5 PPP5C PPT1 PRMT8 PRPF6 PTPRB PTPRC PTPRE RAC1 RIDA RPA4 RPAIN RPS3A RSF1 SART1 SDHC SEMA3B SERTAD3 SESN1 SF3A1 SF3A3 SFPQ SLC22A2 SMAD3 SPINK5 SPRR2G SUPT4H1 TARBP2 TBX3 TFPI THRAP3 THY1 TNF TNK2 TRAT1 TRPS1 TXNL1 TYMP UBE2C UBE2L3 UGCG UHMK1 VCX3A XYLT1 YWHAH ZNF675
Column: pone.0123047.s004.xlsx-Table_S3_C5_BP_trt_5_-_trt_0-Unnamed_58
Caption: Romer Biological Process gene set analysis comparing 5 mg/kg morphine (trt5) to control (trt0).(XLSX)  Click here for additional data file

Genes (237): AP1S1 AP3B2 APOA5 ARHGDIG ASPRV1 ATP2A1 ATP5IF1 B3GNT8 B4GALNT2 B4GALT7 BAK1 BAX BBS4 BCAR1 BCL2L2 BCL3 BCLAF1 BCOR BDH2 BECN1 BMP2 BMP7 BMPR1A BNIP1 BNIP2 BNIP3 BPTF BRD7 BRIP1 BRS3 CADM1 CALCA CAMKK2 CARD8 CARM1 CCKAR CCL19 CCL2 CCL23 CCL26 CCND1 CCNT2 CCR2 CCR5 CCR7 CD28 CD55 CD70 CD74 CDC42BPG CDC42EP5 CDC6 CDK2AP1 CDK5RAP3 CDK6 CDKN2A CDO1 CEP250 CETN1 CHMP1A CHRM2 CHRNA7 CHRNE CHST6 CHST9 CIDEA CITED2 CKAP5 CLCF1 CLIC5 CMKLR1 COG3 COL11A1 COPB1 COPG2 CPNE1 CPT1A CRABP2 CREB5 CREBBP CRNKL1 CTCF CTRL CXCL1 CXCL6 CYCS DARS1 DBN1 DERL2 DIO1 DLEC1 DMBT1 DNMT3B DR1 DUSP10 DYRK2 E2F1 EDA2R EDDM3A EIF2B2 EIF3A EIF4A3 EIF4G3 ELP4 EML2 ERBB2 ETNK1 F2RL3 FCN2 FEN1 FGF2 FMOD FOSL1 FOXC2 FOXN3 FTCD GABRR1 GAD2 GALR3 GATA4 GCK GDNF GEMIN8 GHRHR GHRL GLIS2 GNPDA1 GOSR2 GOT1 GRIK2 GRK5 GRM8 HGS HK1 HNRNPF HPS4 HSPB1 IFNB1 IFNL1 IKBKE IL17A IL4 ILF2 KCNA5 KCNG2 KCNJ3 KCNK4 KCNN3 KIF25 KLF11 KLHL2 KMT2A KPNA2 KRT83 KRTAP5-9 LATS2 LCK LEFTY2 LIG4 LTB MAN1C1 MAP2K7 MAP3K11 MAP3K6 MAPK12 MAPK8IP2 MAPT MBIP MBP MCCC2 MIF MKX MPG MTOR MUL1 NCOA6 NDC80 NF1 NF2 NFAM1 NLGN1 NLRP3 NOLC1 NRP1 NSDHL NUP107 NUPR1 ORC2 PAGE1 PARD3 PGLS PIGB PIP5K1A PLA2G15 PLCE1 PLK2 POU4F1 POU4F2 PSEN2 PTPRC PTPRH RAB14 RALBP1 RBBP4 RBM14 REL RPAIN RPN1 SAG SART1 SCAF11 SDHD SEMA4F SF3A2 SF3B2 SFSWAP SFTPD SIGIRR SLC22A4 SMAD3 SNAP25 ST13 STAB1 STAT1 SUV39H2 TAC3 TBX5 TGFB2 TRAPPC4 TRIM22 TYMS UBE2D1 UBE2N UBE3A UQCRC1 ZFYVE9 ZIC1
Column: pone.0123047.s004.xlsx-Table_S3_C5_BP_trt_5_-_trt_0-Unnamed_59
Caption: Romer Biological Process gene set analysis comparing 5 mg/kg morphine (trt5) to control (trt0).(XLSX)  Click here for additional data file

Genes (239): ADGRG2 AP2S1 AP3D1 APOBEC1 ARHGEF10L ATN1 ATP2C1 ATR B4GALT1 B4GALT7 BACE2 BARD1 BBC3 BCAR1 BCL3 BCL6 BDKRB2 BECN1 BFAR BLZF1 BMP4 BMPR1B BNIP2 BNIP3 BPTF BRAF BRCA1 BRD8 BSN BTF3 CADM1 CADPS CALCR CAPN1 CARD11 CARTPT CBY1 CCKBR CCL2 CCL23 CCL24 CCL27 CCND2 CCR3 CCR6 CCR8 CD40LG CD81 CDC123 CDC42 CDC7 CDH13 CDK11A CDK7 CDK9 CDKN2D CEBPB CETN1 CHFR CHRM1 CHRM3 CHRNA7 CHST7 CIT CLCF1 CLCN3 CLN3 CLOCK CLRN1 CNR1 COG2 COG7 COL13A1 COL16A1 COPB2 COPZ1 CPNE3 CPT1B CREB5 CREBBP CREG1 CRIPTO CTSB CXCL10 CXCL9 CXCR4 CYP46A1 DAG1 DAZ1 DES DIO2 DLG5 DNAJC1 DRAP1 DUOX2 DUSP16 DUT E2F6 ECD EEF1D EIF2B2 EIF2B3 EIF2B5 EIF3C EIF4B EIF4H ENO1 EREG EXT1 EYA1 FLI1 FOLR1 FOXH1 FOXN3 FOXP3 FPR1 GABRR2 GALK1 GBA2 GCH1 GEMIN5 GFPT1 GHSR GLI1 GLIS3 GLO1 GOT2 GRM2 GRM4 GSK3B HIF1A HK1 HNRNPH3 HPRT1 HSPB1 ICMT IFT57 IGF2BP2 IL12A ILF2 ILF3 IRF7 KCNA6 KCNH1 KCNJ4 KCNK5 KCNN4 KEL KLF12 KPNA1 KRT85 LAMA3 LATS1 LIG3 LIMK1 LST1 LTB4R2 LYN MAP3K10 MAP3K11 MAP3K7 MAPK8 MDGA1 MFN2 MGAT4A MMP9 MPZL1 MRAS MRE11 MSRA MVK MYD88 MYO16 NCK1 NEDD8 NEK2 NF1 NF2 NFAM1 NHEJ1 NLGN1 NLRP12 NOCT NOD1 NPM2 NRP2 NUP133 ORC3 OSGIN1 P3H4 PARD6B PIGC PITPNM3 PNPLA8 POP1 POU6F2 PPARD PPM1A PRF1 PROK2 PTPRD PTPRJ RAB26 RASGRP1 RBM14 RELA RUNX1 S100A11 SCARA3 SF1 SF3A3 SF3B3 SFN SFTPD SHH SIRPG SLBP SLC34A1 SMAD2 SMAD4 SMG1 SNCAIP SOD1 STK11 STUB1 SYCP3 TAMM41 TCFL5 TEAD3 TGFB2 THBD THY1 UBB UBE2D2 UBE4A UCN2 WWOX ZAP70 ZIC2
Column: pone.0123047.s004.xlsx-Table_S3_C5_BP_trt_5_-_trt_0-Unnamed_60
Caption: Romer Biological Process gene set analysis comparing 5 mg/kg morphine (trt5) to control (trt0).(XLSX)  Click here for additional data file

Genes (237): AGO1 AP3B1 AP3M1 APOBR ARID1A ATP2A2 ATP6AP2 ATXN1 B4GALT7 BACE2 BAX BCAR1 BCL10 BCL2 BCL6 BFAR BID BIRC2 BLM BMP2 BMP6 BMX BNIP3 BNIP3L BRCA1 BRIP1 BTD BUD31 C3AR1 CADPS CALR CAMK2A CAPNS1 CARM1 CASP8AP2 CCL1 CCL23 CCL25 CCL28 CCL3 CCND3 CCNH CCR4 CCR8 CCR9 CD7 CD74 CDC16 CDC42EP1 CDCA7 CDK11B CDK5 CDKL1 CDKN1B CEL CETN3 CFHR1 CFL1 CHMP1A CHRNA4 CHRNA7 CHST8 CLCN3 CLDN16 CLIP1 CLN3 CNGA1 CNR2 COG3 COLQ COPE COPS2 CPLX1 CPNE6 CREBBP CREM CRH CRNN CRTC1 CRYAA CTSF CXCL11 CXCR2 CYCS DARS1 DAXX DAZL DDAH1 DLG1 DPH3 DUSP2 E2F1 EEF1E1 EGF EGFR EID1 EIF2B4 EIF3D EIF4G2 EIF5 ENDOU EPAS1 EPM2A EXT2 EYA3 FGF10 FOXC1 FOXO4 FST FYRD1 GABBR1 GAD1 GADD45A GALNT5 GATA2 GCHFR GCK GFPT2 GJA1 GJB5 GLI2 GPX1 GRM3 GSN GSS GTF2H1 H1-7 HACD3 HDAC5 HNRNPD HNRNPR HRH3 HS3ST5 IL10 IL20 IL4 ILF3 INHBA IPO5 ISG20 KCNAB1 KCNH2 KCNJ5 KCNK6 KCNQ1 KLF4 KPNA2 KRT9 LAMB3 LAMTOR5 LARGE1 LCK LIG3 MAP3K11 MAP3K9 MAPT MAST2 MBIP MC4R MDGA2 MFN2 MGAT4B MLF1 MSH2 MSTN MTHFR MTIF2 MTSS1 MYH9 MYO16 NCK2 NDFIP1 NEK6 NHEJ1 NLRC3 NLRP3 NOD2 NOSIP NPC1L1 NPLOC4 NRDC NRTN NUMA1 NUP160 NUSAP1 ORC4 P3H4 PAX2 PIGF PLA1A PLCE1 POLA1 POLR1G PPARA PPP1R8 PPP5C PPT1 PRDM1 PTPRE PTPRM RAB2A RASGRP4 RHOA RPS6KA5 RXRA SCARB1 SERPINB13 SF3A1 SF3B3 SF3B4 SIAH1 SIRPG SIT1 SLA2 SLU7 SMAD3 SOCS1 SOD1 SPACA3 SPN STK36 TAF6L TBCA TFAM TFCP2L1 TFPI TGFB1 TGFB2 THY1 TLR8 TMPRSS6 TNFSF15 TSPO UBE2D3 UBE4B UMPS UNC5C
Column: pone.0123047.s004.xlsx-Table_S3_C5_BP_trt_5_-_trt_0-Unnamed_61
Caption: Romer Biological Process gene set analysis comparing 5 mg/kg morphine (trt5) to control (trt0).(XLSX)  Click here for additional data file

Genes (234): AP3B2 AP3S2 APOC1 ATF6 ATP2B2 AURKAIP1 AVEN BACE2 BAG1 BBC3 BCAR1 BCL10 BCL2L1 BCLAF1 BCR BID BIK BIRC3 BLNK BMP4 BMP7 BNIP3L BOK BRAF BRD7 BTG1 BUD31 C5AR1 CALR CAMKK2 CANX CASP9 CBFA2T2 CBY1 CCL11 CCL26 CCL3 CCL4 CCNT1 CCR5 CCR9 CD24 CD74 CDC20 CDC42EP2 CDH13 CDK12 CDK5R1 CDK7 CDKL5 CDKN1C CDO1 CELA3A CFLAR CHEK1 CHRNA7 CHST9 CIT CLDN16 CLN3 CNGA3 COG7 COL4A3 COPG2 COPS5 COX18 CPLX2 CREG1 CRH CRHBP CRK CRYAA CRYAB CTCF CTNNA3 CTSG CUL1 CXCL2 CXCR3 CYP46A1 CYTH1 DAZ1 DBNL DDAH2 DDX20 DEFB103A DMD DUSP16 DUSP22 E2F6 EGF EID2 EIF2AK2 EIF2B5 EIF3A EIF3E EIF4G3 EIF5A ENPP7 EPC1 EPYC ETNK1 EXT1 EXTL2 EYA4 FASTKD4 FGF18 FOXN1 FRS2 GABBR2 GAD2 GADD45G GALT GATAD2A GCA GDNF GIPR GJA4 GLI1 GLIS1 GLYAT GRM4 GSTP1 GSTZ1 H1-1 HDAC8 HERPUD1 HIF1A HNRNPUL1 HOXA13 HSPA1B HSPB7 IFNL1 IL12B INHBA INS ITLN1 KCNAB3 KCNH3 KCNJ6 KCNK7 KCNQ2 KDELR1 KPNA3 KPTN KRTAP5-9 LAMC2 LDB1 LDLR LPAR2 MAD2L1 MAML1 MAP3K12 MAP4K1 MC1R MCHR1 MEA1 MOG MOGS MRAS MSH3 MTIF3 MTM1 MUSK MYC NCK1 NCOA6 NDFIP2 NFS1 NOLC1 NOP58 NOTCH2 NR0B1 NRP1 NRXN1 NTHL1 NUP205 NUSAP1 OPA1 ORC5 PAK2 PCSK9 PIGG PLA2G2D PML POLA1 POLD1 PPARD PPARGC1A PREX1 PRG3 PSMC5 PTPRH PTPRN2 RAB3A RASSF1 RB1 REL RGS3 RHOC RND1 RSF1 SCP2 SF3A2 SFPQ SIT1 SLA2 SLIT1 SMAD2 SMC1A SMNDC1 SOCS5 SOD1 SPHK1 STAT1 STIM1 SUMO1 TBCC TCIRG1 THBD TINAG TIPIN TNF TNFRSF1A TNFSF12 TNNT2 TNP1 TRO TWIST2 UBE2E1 UBR3 UGT1A1 VWF YWHAH
Column: pone.0123047.s004.xlsx-Table_S3_C5_BP_trt_5_-_trt_0-Unnamed_62
Caption: Romer Biological Process gene set analysis comparing 5 mg/kg morphine (trt5) to control (trt0).(XLSX)  Click here for additional data file

Genes (227): AP3D1 AP4M1 APOC2 ATP2C1 AZU1 B4GALNT2 BAG4 BBOX1 BCAR1 BCL10 BCL2 BECN1 BID BIK BIRC3 BMP4 BMP6 BMPR1A BNIP3 BOK BOLL BRAF BRCA1 BRD8 BTK CABP4 CALR CAND1 CANX CARD8 CBFA2T3 CBLC CCDC88A CCL13 CCL27 CCL3L3 CCL5 CCR1 CCR6 CD52 CD79A CD80 CDC23 CDC42EP4 CDK10 CDK16 CDK9 CDKN2A CDX1 CELA3B CHFR CHST2 CHUK CIAPIN1 CLIP1 CLN3 CLN5 CMPK1 CNGB1 COLQ COPS5 COPZ1 CPT1A CREB5 CREM CRHBP CRHR1 CRTAM CRTC1 CRYAB CTSH CUL2 CX3CL1 CXCL6 CXCR4 CYTH2 DAD1 DAZ1 DAZL DDAH1 DDO DGKD DIRAS3 DNAJB6 DUSP4 DYRK1B EGFR EID1 EID2 EIF2AK1 EIF3C EIF3F EIF4H EIF5A EMP3 ERCC1 ERCC2 EXT1 EXT2 FAH FCGRT FGF4 FOXO4 FRS3 FSCN2 GALR1 GALR2 GAPDHS GCLC GHRL GJA5 GLI2 GLIS2 GLUD2 GML GNPAT GOSR2 GRM7 H1-6 HDC HELLS HIVEP3 HNRNPDL HNRNPUL1 HOXD13 HYAL4 ICOSLG IL17F IL31RA IPPK IVNS1ABP KCNB2 KCNH4 KCNK1 KCNMB1 KCNMB4 KCNQ3 KDELR2 KPNA4 KRT19 LAMA3 LAMTOR5 LIPA MAD2L2 MAML1 MAML2 MAP3K13 MAP4K5 MDFI MIS12 MOAP1 MORC1 MPDU1 MSH5 MUSK MYO16 MYO9B NCK2 NDUFS4 NEK6 NF1 NFAM1 NHP2 NME2 NOTCH4 NPM2 NR5A1 NRP2 NRXN3 NUP205 NUP214 PABPC4 PAFAH1B1 PAH PAM PDCD4 PICK1 PIGH PLA2G2E PMS1 POLD1 POLE PPARGC1A PPP1R9B PRG3 PSMD14 PTPA PTPRJ PTPRO PYCARD RABEPK RELA RGS4 RHOA RIPK1 ROBO1 RYBP SAFB SF3A3 SFSWAP SHH SLA2 SLIT2 SMAD3 SNRPD1 SOCS5 SOD1 STAT1 STIM2 STK4 TBCD TGFB1 TMPRSS6 TNFAIP1 TNFSF14 TNNI3 TOPBP1 TP53 TP73 TRAF2 TRAT1 UBE2G1 UBE2N UBR5 UROS USH2A WAS
Column: pone.0123047.s004.xlsx-Table_S3_C5_BP_trt_5_-_trt_0-Unnamed_63
Caption: Romer Biological Process gene set analysis comparing 5 mg/kg morphine (trt5) to control (trt0).(XLSX)  Click here for additional data file

Genes (230): ADGRB1 AP3M1 APBA1 APOC3 ATP6AP2 ATP6V0A4 B4GALT7 BAK1 BCAT1 BCL10 BCL2 BCL2A1 BFAR BIRC3 BIRC5 BMP7 BMPR1A BMPR2 BNIP1 BPTF BRAF BRCA1 BRF1 BRSK1 C1GALT1 CACNA1B CALCA CAP1 CARD8 CARM1 CARTPT CCDC88A CCL14 CCL28 CCL4 CCL7 CCNH CCR10 CCR7 CD164 CD55 CD79B CD81 CDC25A CDC42EP5 CDK13 CDK17 CDKN2B CDX2 CEBPG CERK CHMP1A CIDEA CLCF1 CLN5 CLN6 CLN8 CNGB3 COASY COX18 CPT1B CREG1 CRISP1 CRK CRP CRYAA CSGALNACT1 CTSA CTSK CUL1 CUL3 CX3CL1 CXCL9 CXCR4 CYFIP2 CYTH3 DAD1 DAZL DDAH2 DDX20 DEFA1 DERL1 DICER1 DNAJC1 DOCK2 DUSP16 DUSP6 DYRK2 EID2 EIF2AK3 EIF3D EIF3G EIF5 EIF5A ENDOU ENG ENPP7 ERCC2 ERCC3 ERCC4 EXT2 EXTL2 FARS2 FGF7 FGR GAA GAB1 GALR2 GALR3 GBA2 GFI1B GJA3 GJC1 GLIS3 GLRB GNPDA1 GRM8 GTF2H1 GULP1 HACL1 HCK HDAC1 HEXIM1 HGD HMGA1 HMGCR HSPA1B IFNG IGF1 IGF2BP3 IL27 INS IRS2 KCNC1 KCNIP2 KCNK17 KCNMB2 KCNQ4 KIF13B KIF1C KPNA5 LALBA LAMB3 LATS1 LGALS1 LIPC MAML2 MAML3 MAP3K2 MDFI MDM2 MOV10L1 MPHOSPH6 MRE11 MSH6 MTCH1 MYBPC3 NBN NECAB3 NF1 NFAM1 NHEJ1 NLRC3 NOLC1 NPY1R NRTN NSD3 NSDHL NTNG1 NUMA1 NUP214 NUP98 PBRM1 PEPD PEX1 PF4 PIF1 PIGK PLA2G3 PLOD1 PMS2 POLE POU4F1 PPARGC1A PPP6C PPT1 PRG3 PRKN PTPRC PTPRM PTPRR PYDC1 PYGB RER1 RHOA RHOB RIPK2 ROBO2 S1PR2 SATB1 SFSWAP SLA2 SLBP SLU7 SNRPD2 SOAT1 SOCS5 SP1 SPACA3 SPON2 STON1 STT3A TBCE TGFB2 TNF TNFSF15 TNPO1 TP53 TRAF6 TRIM15 TRPC3 TSPYL2 TYROBP UBE2G2 UFD1 VCP VEGFA VIP VWC2 YBX3
Column: pone.0123047.s004.xlsx-Table_S3_C5_BP_trt_5_-_trt_0-Unnamed_64
Caption: Romer Biological Process gene set analysis comparing 5 mg/kg morphine (trt5) to control (trt0).(XLSX)  Click here for additional data file

Genes (229): AP3S2 APOA1 APOC4 ATP6V1B1 ATR BABAM2 BACE2 BAP1 BARD1 BCL10 BCL2L1 BCL2L11 BID BIRC5 BIRC6 BMPR1B BNIP3 BOLL BRCA1 BRCA2 BRD8 BRIP1 BRSK2 CACNA1E CACNA1H CALR CAP2 CARTPT CBFB CBLB CCKBR CCL15 CCL3 CCL5 CCL8 CCN2 CCR1 CCR2 CCR9 CD1D CD83 CDA CDC25B CDC42BPA CDH23 CDK2 CDK2AP1 CDK5 CDKN2C CEBPA CELSR1 CENPF CEP43 CERS1 CERT1 CHRNA1 CIT CLCF1 CLN6 CNP CNTFR COPS5 CP CRK CROT CRTAM CRTC1 CRYAB CSDE1 CSGALNACT2 CTCF CTSO CUL2 CUL4A CUTA CX3CR1 CXCR2 CYCS DDAH2 DDO DEFB1 DEFB103A DERL2 DFFA DGKD DLG1 DLG4 DNM1 DOP1A DST DUSP2 DUSP8 EBI3 EIF2AK1 EIF3E EIF3H EIF4A3 EIF5A EPGN EPYC ERCC3 EREG ERF ERP29 ETF1 EXTL2 FBP1 FLT1 FPGS GALR3 GBA3 GCH1 GDF10 GJA8 GJD3 GLI2 GPR176 GPX4 GTF2H1 GTF2H4 HADHB HDAC3 HEXIM2 HFE HNF1A HOXA10 HOXB13 HPD HRH2 HSPA1L IFNK IFNL1 IGF2 INTS1 ISG20 KCNC3 KCNJ1 KCNK3 KCNMB3 KCNS1 KLHL2 KPNA6 KRT18 LAMC2 LGALS9 LILRB1 LIMA1 LRP2 MAML3 MAP2K3 MAP3K3 MBTPS2 MDFIC MDM4 MPHOSPH9 MSH2 MUTYH MYEF2 NCKAP1 NF1 NHEJ1 NLRP12 NOP14 NOTCH2 NPFFR2 NPY1R NPY2R NRXN1 NTNG2 NTRK1 NUP42 NUSAP1 OGT OXSM PCBP4 PCNP PIGO PLA2G4B PLOD1 POU2F3 POU6F2 PPP6C PRC1 PRL PRSS2 PTGDS PTPA PTPRN2 PTPRT RCC1 RHOC RHOD RIMS1 RNASE2 RPL17 RTN1 SAMD4A SART1 SET SFTPD SHC1 SLU7 SMAD3 SMNDC1 SNW1 SOAT2 SPHK1 SPINK5 SQSTM1 STON2 STT3B TESMIN TGFB2 TOMM20 TOP2A TOR1A TP53 TRAT1 TSSK4 UBE2H UBE4B UBR3 UHMK1 UHRF2 UMOD VEGFA VWF WRNIP1 YWHAG
Column: pone.0123047.s004.xlsx-Table_S3_C5_BP_trt_5_-_trt_0-Unnamed_65
Caption: Romer Biological Process gene set analysis comparing 5 mg/kg morphine (trt5) to control (trt0).(XLSX)  Click here for additional data file

Genes (224): AP4M1 APOA2 APOD ATP5IF1 ATRIP BABAM2 BAG1 BARD1 BAX BCL2L10 BCL3 BCL6 BIK BIRC6 BMF BMX BPTF BRCC3 BRD7 BSG BTF3 BTG1 BTK CACNA1F CACNB2 CAMK2A CARD10 CBLB CBY1 CCL14 CCL19 CCL3 CCL5 CCL7 CCND1 CCR1 CCR2 CCR3 CD160 CD2 CD86 CDC25C CDC42BPB CDC45 CDK4 CDK5R1 CDK9 CDKN2D CEBPB CEP290 CERS5 CHD1 CHRNA1 CHRNA7 CKAP5 CLN3 CNTN4 COQ2 CP CRIPTO CRTC1 CSGALNACT1 CSH2 CSK CSPG5 CTNNBIP1 CTSA CTSS CUL3 CUL5 CX3CL1 CXCL1 CXCL12 CXCR4 DARS1 DAXX DEFB4A DERL1 DFFA DHCR24 DICER1 DOCK1 DOP1B DSTN DUSP22 DUSP9 DYRK1B E2F2 ECPAS EGF EGFR EIF2AK3 EIF3F EIF3I ELANE ERCC4 EREG ETS1 F2 FAF1 FAH FBP2 FOS FOSL1 GAD1 GAP43 GCHFR GCK GDF15 GJB2 GLIS1 GLMN GOPC GRHPR GRIA1 HAO1 HIF1A HIP1 HIPK3 HMGB1 HNF1B HOXC11 HPRT1 HRH3 HSF2BP HSPA2 IGFBP4 IKBKG IL4 INTS10 KCNC4 KCNJ10 KCNK4 KCNMB4 KCNS3 KPNA1 KPNB1 LIMK1 LIN7A LITAF MAGT1 MAP2K3 MAP3K20 MAP3K4 MDFIC MECP2 MIOX MRE11 MSH3 MYCBPAP MYF5 NBN NCOA6 NLRC3 NLRC4 NME2 NOD1 NOP56 NOTCH4 NPY2R NR2E3 NRXN3 NTRK2 OPHN1 OPRK1 OPTN PA2G4 PAK1 PAM PARK7 PCYT1B PDS5B PIGS PLA2G4C POFUT1 POLA1 POP1 PPARD PPT1 PRG3 PRUNE2 PTCH1 PTGES PTPRC PTPRO PTPRZ1 PTS RAN RHOG RHOH RNASE3 RPH3AL RTN4 SECTM1 SFTPD SIGIRR SIRT1 SKP2 SMG1 SNAI2 SNRNP200 SNRPD1 SOD1 SPN SPOP STX1A SUPT4H1 TARBP2 TGFB1 THY1 TOMM22 TP53 TSPYL2 TTC1 UBE2I UBE2N UNC119 USP33 VANGL2 VEGFD VEZF1 WAS YBX3 YWHAH
Column: pone.0123047.s004.xlsx-Table_S3_C5_BP_trt_5_-_trt_0-Unnamed_66
Caption: Romer Biological Process gene set analysis comparing 5 mg/kg morphine (trt5) to control (trt0).(XLSX)  Click here for additional data file

Paper: PMC4386824 (part 22 of 41)
